Paper: PMC11367569
Source: Rummagene, which extracts columns of genes from supplementary tables. Genes are given as human symbols even where the study used another organism, and not in the table's order.

Column: mmc2.xlsx-Sheet2-Unnamed_1
Genes (77): ABCC1 ARL4A ASF1B ASNS AURKA AURKB BIRC5 CDC20 CEP55 CHEK1 CHEK2 CKB CKS1B CPAP CRIP1 DDX11 DENND5A DIRAS2 DPYSL2 FAM110A FASTK FGFBP1 GLO1 GOLGA4 GTF2H1 HMGB2 HOXA1 KIAA0040 KIF2C KIF4A KLF13 KLHDC3 LDHB LGALS1 LMNB2 LSM4 MAD2L1 MCM6 MKKS MPDU1 MSH5 NET1 NUP88 PAICS PFN2 PHGDH PRAME PRC1 PRKCD PRKDC RAB3A RAD51 RANBP1 RECQL4 RPL3 RRM2 SESN2 SFMBT1 SLC35F5 SLC43A1 SPAG5 ST14 STRADB TAP2 TGDS TGIF2 TK1 TP53 TPX2 TRIP13 TTK TYMS UCHL1 UNG VILL WDR12 YARS1

Column: mmc2.xlsx-Sheet2-Unnamed_2
Genes (62): ABCC2 ADA2 AKR1C4 APOC1 BST2 C1QA CCDC80 CCL18 CCL2 CCL5 CD38 CDA CHIT1 CLDN11 COL17A1 COL9A3 COLEC12 CXCL12 CXCL9 CYP4F11 CYP4F2 DUSP5 EGR2 EPDR1 FAM169A FCGR2B FKBP10 GFPT2 GPNMB GSDME HLA-DPB1 HSPA6 HSPB1 ID1 IGFL2 IL6 KCNMB4 KLHL13 LAMA5 MMP9 MSLN MTTP MUC17 PLA1A PLA2G12B PLTP PRAP1 PRNP PROCR PTP4A3 SERPINE1 SLC22A3 SLC2A3 SLIT2 STMN3 TNFRSF25 TNFSF13B TNNC1 TRIM29 TYROBP UAP1L1 VSIG4

Column: mmc2.xlsx-Sheet2-Unnamed_3
Genes (246): ACSL5 ACTG2 ADORA2B AGR2 AGR3 AIFM3 ALYREF ANG APOBEC1 APOBEC3B APOLD1 APPL1 ARL14 ASCL2 ASRGL1 ATP5F1E ATP8B1 B3GNT6 B4GALT4 BBX BSPRY BUB1B C19orf33 C9orf152 CADPS CAPN9 CCNB1 CCNE2 CD177 CD24 CDC42EP5 CDC6 CDH17 CDKN3 CENPK CENPU CHGA CHP2 CLCA1 CLDN3 CLDN7 CLMN CMC1 COCH COXFA4L3 CPE CRACD CWH43 CXCL3 DDC DEPDC1 DLGAP5 DTL E2F8 EBAG9 EHF ELAPOR1 EPHB3 EPN3 ESRP1 F2RL1 FAIM FAM171A1 FAM221A FAM3D FAR2 FBXO32 FCGBP FGFBP1 FMO5 FOXA3 FOXF2 FRZB FUT2 FUT3 FUT4 GALNT7 GCG GCNT3 GGT6 GMDS GNE GOLPH3L GPA33 GPD1L GUCA2A HENMT1 HEPACAM2 HES6 HIGD1A HLTF HMGCS2 HNF4G HOXA11 HOXA13 HOXB13 HPDL HSPA2 IL1R2 IL7 ITLN1 ITM2C KCNE3 KIF11 KIF14 KIF15 KIF20A KIF2C KLF4 KLF5 KRT20 KYAT3 L1TD1 LGALS2 LGALS4 LNX1 LRIG1 LRRC19 LRRC31 LRRC34 LXN MANEAL MAOA MCM2 MIX23 MLPH MMP3 MND1 MRAP2 MS4A12 MS4A8 MT1M MTMR11 MUC2 MUC20 MUC4 MYB MYO1A MYO5C NAT1 NCEH1 NDC80 NEK2 NR3C2 NR5A2 NSUN7 NUSAP1 NXPE1 NXPE4 OARD1 ORC1 PAIP1 PAQR8 PCK1 PCSK1 PCSK9 PDZK1IP1 PGAP4 PGCKA1 PIGR PKP2 PLA2G2A PLAGL1 PLEKHH1 PLS1 POC1B PPARG PPP1R14D PPP1R1B PPP1R36 PRC1 PRIM1 PRR15 PRR15L PSAT1 PTPRD RAB25 RAPGEFL1 RARRES1 RFC4 RFC5 RGMB RHBDL2 RNASE4 RNF183 RNF186 RPL39L SAMD13 SEMA5A SGO2 SH3BGRL2 SIDT1 SLC16A14 SLC16A9 SLC26A2 SLC35A1 SLC35A3 SLC35B3 SLC44A4 SLC9A2 SPAG1 SPAG5 SPC25 SPIN4 SPINK1 SPINK4 SPINK5 SPON1 SPTSSA SRI ST6GALNAC1 STIL STXBP6 SUDS3 SULT1B1 SYTL2 TCEA3 TDP2 TFF3 TINAG TLR3 TMEM267 TNFRSF19 TOP2A TRIM2 TSPAN1 TSPAN13 TST TTK TYMS UGT8 UNG USP1 VANGL2 VILL VRK1 VSIG2 VWA5A WFDC2 XK ZG16 ZNF468 ZNF502 ZNF83 ZSWIM5 ZWINT

Column: mmc2.xlsx-Sheet2-Unnamed_4
Genes (133): ABCC4 ADA2 ADAT2 AHCY AIG1 ALDH4A1 ALG14 ALG3 AMACR APOD AQP5 AQP8 ARL2 ATP5MG ATP5MJ AXDND1 BEX4 BPHL C11orf71 C1QTNF3 C2 CALB1 CES1 CFAP73 CHEK2 CHST13 CKMT2 COMMD6 CSAG1 CSNK2B CST1 CST2 CTAG2 CXCL14 DDT EBPL EIF6 ERMARD ETV4 FGD1 FUNDC2 FZD10 GOLT1A GPCPD1 GPR155 GRHL3 GTF3A GTF3C6 GZMB HMGA1 HSF2 ISM2 KLHDC8B L1TD1 LAMA2 LETMD1 LNX2 LRP4 LUC7L LYRM4 MAGEA12 MAGEA3 MAGEA6 MCUR1 MME MRPL57 MTIF3 MYH7B NACA2 NID1 NOD2 NOPCHAP1 OLFML3 PBDC1 PDIA3 PEBP1 PFDN5 PHF11 PHKA2 PIN4 POLR1D PPP1R14A PRDX5 PSMG4 RAB40B RASL10B RBMX2 RCN1 REG4 RETNLB RNF5 RPP40 RRAGB S100A3 SERPINI1 SFXN4 SHLD1 SLC13A3 SLC19A3 SLC1A7 SLC5A6 SMS SNRPB2 SNRPC SOX12 SPAG4 SPIN2B STX3 SULT1A1 TBC1D7 TESMIN TIMM10 TMEM140 TMEM14B TMEM14C TMEM186 TMSB4X TMX2 TNNC1 TOMM34 TOMM7 TPP1 TRIB3 TRMT112 TSEN2 UBE2C UQCC5 VMA21 WIF1 WRNIP1 XKRX ZCCHC3 ZNF711

Column: mmc2.xlsx-Sheet2-Unnamed_5
Genes (107): ABCA3 ABHD3 ADTRP AHCYL2 AHNAK ALOX5 ANO8 AP1S3 ASPHD1 B3GALT5 B3GNT6 BARX1 BCAS1 CA1 CA2 CD109 CDC42BPA CHD3 CHST3 CIC CLDN18 CMPK2 CPS1 CRYBG3 CTSE CTXN1 CXCL16 DDX60 DHRS9 DMKN DMPK DUSP1 ECHDC3 ENTPD8 ERF EVI5L FAM131B FAM20C FCGBP FITM2 FSTL3 GALNT5 GNB5 GPC1 HBA2 HDGFL3 HES4 HSD3B7 IFI44 IFI44L IFIT1 INAVA ITM2C KCTD15 KDM6B LEFTY1 MEGF6 MLLT1 MUC2 MYOF NACC1 NLGN2 NLRP2 NPTX2 NR3C2 OSBPL1A PFKP PI3 PID1 PLA2G2A PLEC PRR12 PRSS12 PTPRU RELL1 RSAD2 SAMD9 SAMD9L SBNO2 SCAF1 SCG5 SEC24D SEMG1 SETD7 SEZ6L2 SGPP2 SIPA1L3 SLC1A7 SLC28A2 SLC4A4 SLC9D1 SNRPN SSTR5 STEAP2 STMN3 STS TGFB1 TLR3 TMCC3 TMEM64 TNNT1 TRIM56 TRIM7 TYMP ULBP2 ZG16 ZIC2

Column: mmc2.xlsx-Sheet2-Unnamed_6
Genes (103): ABHD12 ACOT13 ACOT8 AMACR ANXA1 APMAP BCAS4 BNIP3 C8orf33 CAMKV CCDC88B CDCP1 CDIP1 CEACAM7 CEL CES1 CHCHD7 COPS5 CTNNBL1 CYP2W1 DDX27 DMRT2 DNAAF5 DNMT3B DUSP4 E2F5 ENGASE ENTPD6 EREG FABP3 FADS6 FASTKD4 FHDC1 FJX1 FN1 FOXD2 GDPD5 GZF1 HDGFL3 JUN KAT2A KIF26A KLRG2 KYNU MAGEA11 MAP7D2 MED30 MOCS3 MPLKIP MYC NANP NELFCD NOD1 NUPR1 NXPE4 NXT1 PAAF1 PCMTD2 PDE3A PIGU PLAGL2 PLTP POFUT1 PPP1R14A PPP1R3D PRR15 PSMA7 PTP4A3 RAE1 RAMP2 RARRES2 RASL10B RPRML SCML2 SERPINA10 SERPINA6 SLC19A3 SLC39A2 SLC5A6 SLC6A4 SMTNL2 SNRPB2 SNURF SORBS1 SPATA25 STAT5B SUSD3 SYBU TAF4 TGIF2 TIMP3 TMEM252 TMEM70 TOP1MT TP53RK TRIM54 TSPAN6 TTPA URAD WASF3 WIF1 YAE1 ZNF34

Column: mmc2.xlsx-Sheet2-Unnamed_7
Genes (136): ABLIM3 ADTRP AGRN AHCYL2 ALOX5 ALPG ANO1 ANTXR2 ANXA10 APOL1 AQP5 ARHGEF28 ARHGEF37 ARSJ BHLHE41 BLVRA BST2 CA2 CALB1 CALHM2 CAV2 CCL5 CD109 CD200 CD55 CDKN1A CDKN2B CHST15 CREB3L1 CREG2 CTDSPL CTSE DGKA DOCK5 EPHA4 F3 FAM114A1 FAM177B FCGBP FKBP1B FSCN1 FYN GJB5 GLG1 GNA15 GPX8 GRAMD1B HBA2 HEPHL1 HOXD1 HOXD13 HOXD4 HOXD8 HOXD9 HR HSD17B2 HYAL1 IFI16 IFI44L IFIT1 IFIT2 IFIT3 IGFBP3 IGFBP6 IL1RN ITM2C KCNS3 KLF12 KLK6 KLK7 KRT5 KRT7 LCK LCN2 LEF1 LYZ MAP3K6 MDFIC MLPH MUC2 NFKBIZ NRN1 NRP1 NTSR1 OASL PDE4D PHLDA1 PLAAT3 PLK2 PLXNB3 PTPN13 PXN RAB27B RAB38 RAMP1 RARRES1 REG4 RHOBTB3 RHOF SACK1A SBSPON SDR16C5 SELPLG SEMG1 SERPINA3 SERPINB5 SGCB SLITRK6 SMARCA1 SOX2 SPATA18 SPTSSB STING1 SYTL5 TCN1 TFF2 THBS2 TM4SF4 TMEM263 TNC TNIK TRERF1 TRIB2 TRNP1 TUBB2A ULBP2 UNC5B VNN1 VPS35L VSIG2 WARS1 WSB2 ZBTB7C ZIC2 ZNF300 ZNF385A

Column: mmc2.xlsx-Sheet2-Unnamed_8
Genes (30): ANKRD13B BNIP3 BRSK2 CAMKV CDIP1 CNTFR COCH CXCL2 DMRT2 E2F5 FN1 GAL GSTM1 HDGFL3 KIF26A KLRG2 MYC NLRP2 NUPR1 PCSK1N PPP1R14A PRR15 RPRML SLC39A2 TAC1 TBX18 TOP1MT WASF3 ZDHHC11B ZNF337

Column: mmc2.xlsx-Sheet2-Unnamed_9
Genes (117): ABHD2 ABLIM1 ABLIM3 ALDH1A1 AMIGO2 AQP5 ARL4C ARSJ BCAR3 C6orf15 CALB1 CBX6 CD109 CDK2AP1 CHST15 CHST3 CKAP4 CLSTN3 COL1A2 CRIP2 CRYZ CSAG1 DBN1 DCDC2 DHRS9 DKK4 DNAJC12 DPYSL2 DSG3 DUSP4 ERC1 ETV5 FGF19 FKBP1B FSCN1 FYN GABARAPL1 GAD1 GADD45A GASK1B GJB5 GNAI2 GNB5 GPX8 GSN HOXB2 HOXD10 HOXD11 HOXD13 HOXD4 HOXD8 HOXD9 IGFBP6 IL17RD IL23A KLK11 KLK6 KLRC2 KRT5 KRT6A LCK LEF1 LY6D LYZ MAGEA12 MAGEA3 MAOB MAPK11 MMP10 NMUR2 NRCAM NRP1 NRP2 NTSR1 NXN PHLDA1 PIWIL1 PKIA PLK2 PLXNB3 PPP1R18 PRSS22 RAB27B RAI2 RAMP1 RBBP8 RHOBTB3 RNF135 SACK1A SBSPON SEMG1 SERPINA3 SERPINE1 SERPINF1 SERPINI1 SLC4A3 SLITRK6 SMARCA1 SOX2 SPTSSB SRPX ST3GAL4 SYT1 SYTL5 TCN1 THBS2 TM4SF4 TNC TRERF1 TRNP1 TTC9 TUBB2B WNK1 WSB2 ZBED2 ZIC2 ZNF532

Column: mmc2.xlsx-Sheet2-Unnamed_10
Genes (51): ACTL8 BNIP3 BOD1 CBLN1 CCL20 CELF3 CLN3 COCH DMRT2 E2F5 ECHDC3 FASTKD4 FN1 GAL GGCT GLA GSTM1 HDGFL3 HOXD9 HSPD1 KIF26A KLRG2 LRP4 MAP7D2 MPLKIP MRPS24 NIP7 NKRF NOB1 NUPR1 PCDH20 PDE3A PPP1R14A PRR15 PUM3 RASL10B RMI2 RNF11 RPRML SERPINA6 SLC13A2 SLC19A3 SLC39A2 SLC4A4 SNURF TAC1 TKTL1 TOP1MT TYSND1 WASF3 XKRX

Column: mmc2.xlsx-Sheet2-Unnamed_11
Genes (110): ABHD2 ABLIM3 AKAP12 AKIRIN1 AKR1C4 ANO1 ANPEP AQP5 ARSJ BCAM C6orf15 CA8 CACNA1H CALB1 CALHM2 CBX6 CDKN2B CELF6 COL1A1 COL1A2 CRIP2 CTAG2 DNAJC12 DNALI1 DPYSL2 DSG3 DUSP4 EPHA4 ETV5 F3 F5 FCGBP FKBP1B FSCN1 FYN GAD1 GADD45A GNAI1 GNAI2 GPR37 HBA2 HEPACAM2 HOXB2 HOXB4 HOXD1 HOXD13 HOXD4 HOXD8 HYAL1 KCNJ2 KLK11 KLK6 KLRC2 KRT5 KRT6A LAT2 LY6D LYZ MAOB MBP MEGF9 MS4A8 MTTP MYRFL NCALD NRP1 NTSR1 PCDHB2 PDE5A PHLDA1 PIWIL1 PLK2 PLXNB3 PLXND1 PON3 PRF1 PRSS1 PTPRF RAMP1 RBBP8 REG4 RIMBP2 RIMS3 SACK1A SBSPON SDR16C5 SERPINI1 SIX2 SLC18A1 SLC4A3 SLITRK6 SOX13 SOX2 SPTSSB SRPK3 TFF2 THBS2 TM4SF4 TNC TNFRSF11B TOX TRERF1 TRIB2 TRIM72 TRNP1 UNC5B WSB2 ZBTB7C ZIC2 ZNF532
